Source: Rummagene, which extracts columns of genes from supplementary tables. Genes are given as human symbols even where the study used another organism, and not in the table's order.

Genes (9): IL17A, IL2, IL9, IL6, IL10, IL5, IL22, IL4, IL13
Column: fpsyt-10-00437.nxml--Unnamed_0

Paper: PMC6620613
